Paper: PMC9938871
Source: Rummagene, which extracts columns of genes from supplementary tables. Genes are given as human symbols even where the study used another organism, and not in the table's order.

Column: 41419_2023_5661_MOESM7_ESM.docx-4-Primer_Name
Caption: found 3 mRNAs showed a significant decrease in m5C methylation after NUSN2 silencing (Table **S7**)  The supplementary information
Genes (17): ALYREF, CCNG1, COL4A1, CYP51A1, GAPDH, MARCKS, MSMO1, NSUN2, NUMB, PADI2, PEG10, PSIP1, RABL6, RBM26, RTN3, SLC39A9, TK1

Column: 41419_2023_5661_MOESM7_ESM.docx-9-Representative_splicing_factors
Caption: found 3 mRNAs showed a significant decrease in m5C methylation after NUSN2 silencing (Table **S7**)  The supplementary information
Genes (6): PUF60, SF3A1, SF3B1, SFPQ, SRSF1, SRSF3
